Paper: PMC7455840
Gene lists read by software from the paper's tables and supplementary files (Rummagene). Names were converted to human gene symbols, whatever the organism studied; row order is not kept.

Column: BMRI2020-5848493.nxml--id
Caption: stage. The other association of the genes and clinicopathologic factors is also demonstrated in **Table 3**  The relationship between the signature and clinical featuresMMP9RBP7PDGFRAAHNAKOAS1OLR1RAC3SLIT2IGF1AGTR1riskScore
Genes (10): AGTR1, AHNAK, IGF1, MMP9, OAS1, OLR1, PDGFRA, RAC3, RBP7, SLIT2
